Paper: PMC3099436
Gene lists read by software from the paper's tables and supplementary files (Rummagene). Names were converted to human gene symbols, whatever the organism studied; row order is not kept.

Column: v1.xml-Table_1-Gene_Symbol
Genes (6): HAS1 HAS2 HAS3 HYAL1 HYAL2 HYAL3
